Paper: PMC8971511 (part 3 of 6)
Source: Rummagene, which extracts columns of genes from supplementary tables. Genes are given as human symbols even where the study used another organism, and not in the table's order.

Column: 41392_2022_905_MOESM15_ESM.xlsx-shA1_72hvsshA1_0h_MXE-geneSymbol
Caption: 5’ ss exon (A5E), mutually exclusive exons (MXE), and retained intron (RI) (Supplementary Fig. S**2**)  Supplementary Table 2 RNAXXXseq
Genes (2149): EIPR1 ABHD11 DHX40 EIF4G3 RNASEH2B LUC7L CLTA ACAT1 RETREG3 RBBP7 STRN3 UBAC2 TRAF3 SLC39A9 ZNF226 ACBD4 BUD13 CHID1 HUWE1 SREBF1 SAMTOR CPLANE1 RASSF8 TBC1D32 ELP3 KAT7 FXR1 PGD SRCAP ITSN1 UCHL1 EIF3M CCNL2 PSMD14 POLR1C PCBP3 SRP72 MBNL1 CCNDBP1 KATNB1 TPM4 EIF4G1 PGR COPS7A BRF1 SFT2D2 ATAD1 FBXL2 TCP1 IDH3B SMIM7 INTS6 MRRF CMC2 RAB5IF PDE4D TEDC1 NT5C3B ADK SEC11A UPF3B EZH1 PSMA5 LDAH RAD51C MICAL1 DNAJC7 SLMAP FGD4 METTL16 MLLT1 ADIPOR2 SMAD5 ADAP2 RPS16 N4BP2L2 RBM39 PARD3 IKBKB ZC3HC1 DNAJA3 MIPOL1 MAPKAP1 TULP3 U2AF1 RCC2 SLC3A2 KCTD20 ARMC10 NAA16 HGSNAT CCZ1B TK2 MIX23 FHAD1 MPDU1 RABEPK CIAPIN1 ZC3H15 MBD1 SENP2 SSX2IP MDM4 TBC1D19 MRPS31 INPP5J MCM8 CDK7 DOCK6 MSRA EXOSC1 SFI1 UBE2Q2 METTL26 RMDN1 PTPN4 TPRA1 RANBP3 SRRD TASOR2 ACAA1 TFDP1 URB1 TAF1D NRDC SEZ6L2 ARHGAP4 CUX1 EIF3E LIN7A GET1 POLD1 FBRSL1 FAM149B1 ZNF133 PARPBP PIGK TFRC ARMCX3 BCL2L13 AP3S1 SPAST CNTNAP3 FBXW4 CBY1 SERAC1 SLC50A1 TRADD TRIM14 KATNA1 CENPO UBE2C SLC25A39 MLF2 DDX55 FBXL6 ZNF562 RPS2 TEAD4 ARL5B UXS1 WWOX CHFR DPM1 NIBAN1 LARP4 TOP6BL KLHDC3 CTBP1 MSH5 DHRSX STAMBPL1 BACC1 SAMD4B GLMN AASDH ASH1L RAPGEF4 CRTC3 NUBP1 IQCK PPP3CB XRRA1 ZFYVE27 PDHX PHKB TTC3 DSTYK POMGNT1 ITGA7 CHD1 FRMD8 OSGEPL1 BRCA1 ELP6 SHLD2 TEX10 SEL1L3 VPS13B KIF27 STAG1 ELOVL6 RHOT2 KIF16B SSBP3 SLC25A23 TRPC4AP MCUR1 MAP2K4 COL4A5 APBB2 FGFR3 TCTN1 RBX1 TOP2A KDM6A ARL1 ULK2 OGG1 VEGFA FASTK HIRA TAB3 NSRP1 ABCC10 TMEM106C SRGAP1 SLC16A9 IRF3 CIZ1 ALKBH3 CTH MACROH2A1 STOML2 SPG7 BLVRB ZFAND5 MAP4K4 KIAA0586 LRCH4 FBXL13 CSF2RA PDE9A GALNT13 NEK7 FTSJ1 PAAF1 VCAN UPF3A TAB2 CHP1 CMAS SCAMP2 SCCPDH GDA SLC35B4 TASOR VAPB CBX4 TSPAN3 LDLR GALNT10 VRK3 FCHO2 TKT PILRB ALG13 FANCI BID RFT1 FKBP10 SKIC8 PIGU SLC35D4 TMEM147 PYCR1 PKP4 WASHC2C TRIT1 LIG1 CTSB JADE1 TNRC6A FHOD3 SH3GLB2 NIN OPTN SOBP LAMA3 CHLSN RPLP0 DDIAS PLEKHG2 ZNF621 CCT2 SESN3 STX2 BKGD MRPL15 ANKRD13A CMTM1 WASHC2A B3GALNT2 ANKRD54 SCFD1 ATP5MC1 NEURL1B TUT4 FSTL1 TSPAN6 ST3GAL4 VPS26A GOT2 MPPE1 SEC16A SEC22C PCNP ASPH IDE IGFN1 TTC23 CARD19 MED27 LAMA5 ATP6V1D PRUNE1 CARF NUDT7 SMYD3 UBE2G1 NDUFA7 ABCB9 TSC22D4 FKBP8 PSMB4 SLC8A1 TMX2 FAM177A1 WASF3 DOCK4 SMARCD2 ANKS3 POGLUT3 TMEM164 CYRIB DPYD MOGS PSMD1 SPATA6 PRMT2 ZNF195 PHB2 FUBP3 UBE2F PPP2R2D MRPL21 ASMTL TMX3 CAPN10 P3H4 KIAA1191 ADGRE2 LRP10 INTS7 HDAC5 BZW2 CLK2 ECI1 CBX1 RELA CDK14 CCNB1IP1 GRB10 SCAF1 PIK3CB SQSTM1 FDXR CSNK2A2 LTBP2 UBA3 RPA1 CYBC1 PHGDH CARS1 EXOSC9 INTS13 PACSIN3 MED24 ZHX3 KCTD10 VIT HMOX2 EDA2R PIGP TMEM248 NUP58 NQO1 HACL1 CDK4 TPM2 PRDX4 CREM TBC1D15 DHX57 TMEM116 ENTPD6 SLC25A45 SIRAL1 SGSH CBLB NMU ATP11C UBE2J2 PSMD9 DGUOK SNF8 BCL7B MBP OBSCN DRAM1 BTN2A2 RANBP10 IFT52 DDX42 ACP1 SNX5 NUP43 PKM BOK PFKM SPATA20 AP5Z1 DLD TMEM87B ACTR2 MCCC1 IDH3A ABHD14A ZNF346 DPY19L1 DCTN5 GTF2H3 COL8A1 CCDC122 ABCA8 SSB WASF1 CCT4 MSTO1 RAB22A CAPRIN2 RALGAPA1 NOL11 HNRNPA2B1 KLHL2 LIMCH1 RAP1B SHROOM1 RAB5B SNX7 CCDC77 MYO5A H2AZ2 PYCR2 STARD3NL RPL10 PARP14 NOB1 TOM1L1 RPS27A LRRC49 TRMT2B MND1 SPIN1 DHPS CPNE4 NBPF1 MGST3 SCARB1 MEGF8 TYMS IFI16 SYVN1 INTS11 SLC71A2 SHOC2 MPV17 USPL1 EIF3J DNM1L PIEZO1 IVNS1ABP ABCD4 DPY30 ERGIC1 HSF4 RFC2 CACNB2 RPL4 SMARCE1 NUCB2 SLC19A3 KPNA1 PMS2 PIGX TMEM14B RPS6KC1 FGFR1 DCAF1 PEX16 ATXN2L CD320 CENPK EXOSC10 COLGALT1 FAS PGGT1B KIAA0319L CPSF7 PRR13 NAPB HNRNPA1 PSMD4 PSRC1 SPA17 GPATCH2L RINT1 PSME2 C1orf35 ST3GAL5 RFWD3 GTF2A2 ALKBH5 TTLL4 TSPAN4 SELENOI TASP1 PSMC5 SNX17 SLC25A33 CHN1 RPL13 COQ9 FANCG ASS1 LPCAT3 RBBP4 NUBPL MTHFSD RTN4 PDXK EIF3H SLC29A3 FLVCR1 TCF3 SLC29A2 COPS6 AATF TXNRD1 CACNA2D3 ATE1 STAC AREL1 NEURL4 GPD2 MTHFD1L PARN EYA4 DDX5 SUPT16H MATR3 ALKBH6 DENND10 GIPC1 OSER1 TRUB1 EPB41 UROD SETD6 GSS EML2 GSTO1 HS6ST2 MRPL42 HPSE MAPKBP1 CYFIP1 MAVS TRPM4 RAB4B MINDY3 SPOCK1 OSBPL11 PSAP MSI2 CORO1C ZNG1A UBXN11 ELOC BRCC3 HDDC3 HAUS2 TPP1 NME2 BMAL1 TBC1D25 MYO1B SLC44A1 PSMA7 DAB2 CDH11 CDK6 ACADSB RABL3 RFC1 SYNE1 CCT3 BTBD1 DGKG LDHA PMS1 PPP6R3 DRAM2 GPR108 NFATC3 RPGR MPZL1 GYS1 NVL BARD1 RPN2 SPAG1 SLC25A30 SPTAN1 APTX CDH13 DBR1 HDAC10 BACH1 GK ETFB IL18R1 OXA1L PDE7B SLC66A2 POMK GATB NCOA4 LYPLA1 ADAM22 LDHC NDUFS2 ENOX2 COMMD4 SPOP IREB2 PUS7 ABCB10 DDB2 ZNF559 STX16 CRTC1 HDAC8 DLST ANXA5 DPP7 PLXNB2 GLP2R XIAP HSD17B6 EXOG METTL6 SS18 NCBP3 MGLL RPL13A LIPH MEIS2 TTF2 SCMH1 CBFB APOO MTDH MAP2K5 PPP6R2 IFT122 IKZF4 FGGY C12orf75 TRIP11 UBE2V1 GTPBP10 STRADA PCM1 TCF7L2 BACE2 RPS21 TFPI ANKRD36 NINJ1 NUP214 ARPC2 TRAF7 SIGIRR ROBO3 OSBPL9 CLASP2 ST6GAL1 IFI27L1 FAM13B NFIC NAA25 ACP2 HMCES DDX46 UCK2 NBPF9 ATP7B CD63 SPIDR CDKN3 ADGRV1 METAP1 ADGRB2 ANKRD29 TM7SF3 ULK3 FAM86B2 RPS6KA1 ARMC1 HAUS5 CNOT8 HSPBAP1 TOMM40L GSTZ1 CYP4V2 SIK3 ATP5PD GSTA4 TTC39B PIGN MAPK8 RPL21 NKTR ATP6V0A2 TJP2 PACRGL PCNX3 PER1 PPTC7 USP34 EPB41L3 ELMOD3 PPP1CA HSD3B7 PGAP3 ARB2A TWF1 RTN3 IGBP1 TMEM40 PHACTR4 CCDC9B SLC35A1 KRIT1 ZNF322 AKR1A1 TEX264 TRDMT1 TEAD1 PBRM1 FANCA LOC102724594 NCAPH2 ARHGEF10 TCTN3 ZNF451 PTK2 LRRC40 SPG21 RDM1 MECR IFT80 DTX3L ENTR1 CRLS1 PPP2R3C RCAN3 SLX4IP TMTC3 ABCC1 EIF4A1 CCDC112 TRAPPC6B PPP2R5C GUSB MIA3 SLC31A1 RPL36 EGFL7 ERAP1 SPNS1 ZNF426 PSMD3 TRAPPC8 NARS2 RHOBTB1 KLRC2 ARHGDIA EI24 BECN1 SP3 IMPA1 NDEL1 MYO9B TRPC1 TANC1 MTX2 UPRT NUP88 AFMID DCXR ACTN4 ADGRG2 GYG2 GLCCI1 LRR1 PUS1 PUM2 RANBP17 ACACA NRIP1 KNSTRN FUCA2 DPH6 WDR44 CYP2E1 CEP192 B4GALT6 HMGXB3 BCL9L MTFR1L PLEKHA5 NAAA MTG2 AP2M1 RPS12 LIN7B BIN1 CRTC2 LSM14B THBS3 ZNF875 MSRB3 RAB34 PITPNA CAMKMT DDHD2 LMF2 HP1BP3 MED13L ACAD10 CHORDC1 PPFIA1 RPE C2 YY1AP1 MUS81 VMP1 WDSUB1 UBAP2 SLX9 AP1S3 RAB10 WWC2 DNER RAB18 SRM NFATC2IP MTA1 SHMT1 PHC3 NCAPD2 ATG13 ST7 PROSER1 DAW1 MFSD8 SMAD2 EIF2A KRTCAP2 MRPL48 TRAFD1 COX10 GOLGA4 MPDZ LTAP1 HNRNPH3 ATP6V0D1 FAM3A KDM5B UGP2 MCTS1 TRIM5 TRIM16 NME1 DTWD1 YIPF2 ETHE1 MAPT AMMECR1L LIN54 CNDP2 IMPDH2 RPS6KA3 HACD1 MAPK14 SLC25A3 ANAPC10 MFF DTYMK DENND3 RGS11 DTNB RPS3 RNF146 DMTF1 PSME4 ZNF274 LUC7L3 ENDOV CDK10 GLA ECI2 RRP8 RNF181 OLA1 TOR3A IL17RC AHRR TSEN54 GSR WDR41 MCCC2 UEVLD DEF8 PTGR2 MANBA LMBRD1 NME1-NME2 ZNF655 LRRFIP2 SNX6 ZMYND8 PTPRF VPS36 DAG1 EPS15L1 TLK2 KAT6B CREG1 HDX DENND1A CNOT10 ZFAND3 SRSF11 NDST1 NDE1 PPHLN1 MUC1 ASCC1 SLC35A3 EIF2AK1 NOL10 SNW1 PRDX5 DIABLO CEP85 TMEM126B NSUN2 PKD1 ADAM9 SP110 TXNDC15 FARS2 ZNF106 ALPK2 KLC4 NUDT22 MICU3 CIB1 TMEM44 BORA PREPL CTDSP2 NBPF26 HCFC1R1 TMBIM6 RABEP1 ZSWIM7 NPRL3 NDUFA5 ACSL1 DDX51 P2RX6 ACY1 CHKA NIPA2 ARPP19 SLC23A2 MYOF PTMA NR2C1 DMXL2 RPS6KB1 CHCHD2 DMPK SDHC MRPS18C NT5C2 KIF21A CPNE1 COQ8B ABL1 PLA2G4A COPS5 MVK ATP5PB SPRYD7 UQCRH INPP5F L3MBTL1 CYP4F3 AMBRA1 MACROD1 NUP54 SLC15A5 SCP2 UBAP1 ZNF268 UQCC1 SPTLC1 LMBR1 DNAH14 PEMT TMTC1 EPRS1 ARF4 PABPC1L MEF2C CTNS TCF12 MTMR2 PGAP2 XPO6 WDR36 TBXAS1 NPIPB5 MLKL RASSF3 AKR1B10 SCN3A HMBS CEP43 ANK3 ACSL3 INTS8 HAUS1 NGLY1 CTTN NUMA1 LRTOMT PHF20 DHRS11 GNS RAD51AP1 PAQR6 RBM23 TANGO2 IRAK1 USP25 RFX2 FKBP1A PPP1R9B RPS25 PSME3IP1 ITGB5 PFKFB4 TM7SF2 CTNNA1 CHD2 ADCK1 GIGYF2 TPP2 RUFY2 GPHRB RFC5 CD40 ST3GAL1 RNF121 SLC25A32 TET3 IP6K2 PSME3 MDM2 FAM135A GSTM1 CSRP1 PIGF ANKMY1 MPP3 HEATR5A IKZF2 NRAP MYD88 NRCAM POMZP3 NAA60 MLLT10 BTAF1 APH1B FLOT1 IMMT INO80 DHX35 MYBL2 SLC16A7 ESPL1 NFYC OGT KLHL23 BRD8 UBE3A ANAPC1 CALU MED6 PSMA3 DCAF8 ZNF619 TMEM87A RPS15A ITSN2 PDLIM7 PTGR1 COL4A4 ZSCAN25 FKBP15 ATP5PO SLC37A3 ABCA7 ELOVL5 SNX1 DYNC1I2 APBB3 DGCR2 RSBN1L NRG1 SCARB2 ALDH18A1 RAD54L FTH1 SCAF8 RTN1 TNNT1 PFAS MELK MYDGF SIL1 TRPC6 SPAG4 MRPS15 HROB PALM2AKAP2 ETF1 RDX P4HB PNKP SURF1 DEK EPB41L2 MYL6 GPR137 RUBCN EIF2D ZC3H14 ARFGAP2 AKIRIN1 ABCB7 GIT2 ATXN3 TNIP1 CCNYL1 PTPRA HAGH PHF3 SLC11A2 DDX19A HNRNPH1 NUP85 TPK1 HCLS1 IMPDH1 WDR37 WBP2 ZNF512 ANKRD39 ATL2 ANO10 FAM171A1 WDR19 GABPB2 ZNF286A TRNAU1AP VEZT OCIAD1 INPPL1 PLAT UBA52 TMBIM1 ARHGEF1 ATP5F1B RALY RPTOR AUP1 ELOVL1 AP3S2 NOP16 FLNB DCLRE1C DENND2B ABHD18 NDFIP1 PHTF1 AMT TGFB1I1 SELENBP1 SLC25A26 CARD8 SUMF2 MKLN1 TGFBI GNA12 INTS10 ZNF678 HTATIP2 OGA STK26 USP54 RBM47 CCDC88A ODF2 TIMM9 SPATS2 FOCAD NPRL2 ARRDC1 KIAA0753 RPAIN PAK3 SIRT3 MARK3 TRAK1 NUAK2 NDUFAF5 ZBTB7B ABCC2 HSPA9 RIPOR1 SF3B2 ME2 TRAP1 ATG10 ZNF585B BACE1 RBM25 CIAO2B SERF2 PSMC6 DNM2 GABARAPL1 ADRM1 IRF7 FN1 APEH CLN3 DUSP12 SLC2A8 CCDC7 OGDH TC2N KLHDC4 KANSL1 BMPER RNF14 HNRNPLL ADAM15 SMIM11 UBAP2L HJURP SGPL1 EIF3I AFG3L2 EZR RAPH1 CD99 CAST ATXN7L2 RAP1GDS1 SEC23IP ANXA2 MTMR14 NAE1 LRP8 USP4 DOC2B PRKAG1 CTSL RC3H1 ZNG1F RBM27 SLC47A1 LITAF CTSC ELL2 COPS3 PTPRH SMARCA2 INTS9 CBX5 HSDL2 CSNK1G1 SNX29 IKBKG RUVBL2 EIF6 HARS2 SSBP2 ZCCHC17 KTN1 TADA3 SAXO6 PIR TONSL LAPTM4B PRR5 ATOX1 EIF2S2 MAPK9 TEAD2 PDXDC1 FAM168B SGMS1 ERCC1 HAGHL TBL1XR1 GLB1 NTN4 TSEN15 TAF13 POLL EXOC7 SLC6A6 HIPK3 CLCN3 COP1 MASTL PHLPP2 RPS4Y1 ALG5 TBCE ATF2 AGAP4 ME1 MED15 CWF19L1 LIMS1 PTP4A2 P2RX7 BBS9 GEMIN2 AGER SF1 TXNDC9 STK32B ACAA2 STRIP1 TBL1X SOAT1 SLC41A3 POLR2G RPSA INF2 CYP20A1 LATS2 TRIQK PLCG1 USP45 ALPK1 CDC16 ASL INTS6L TMTC4 DDX3Y ATP13A3 GALNT14 GAA SLC39A14 ZFAND6 FYRD1 RPH3AL RCC1L MTHFD1 AGO2 PSAT1 FAM53B ZSCAN31 ARHGEF39 HDDC2 ITCH TTC13 MUTYH MRPL55 PSMA4 HEXA QTGAL SLC7A1 GNB1 GLB1L2 ASAH1 NBPF8 R3HDM2 MRPL13 WIPF2 ZNF518A TPMT MAP4K5 DHRS4 DEMA1 COPS8 ZCCHC7 CCDC117 WARS1 SMURF1 SF3B3 SPAG9 DYNC2H1 STEEP1 CCT6A TARBP1 HFE ARID1B DHDDS HACE1 UTP4 CERT1 P2RX5 PNPO CLN6 KIFC3 KANSL3 HNRNPK MLH1 EGF FKTN RBMS2 KIAA0232 SLC16A4 TTLL5 RBMX HHAT USP8 DYNLL1 MED17 TATDN3 LGALS3BP FASTKD4 PIGT EWSR1 PTPA PLAGL1 WNK2 SPATS2L PPP2R1B PISD TRMT11 ERBIN ALDH3B1 HNRNPU IRF1 ZWILCH IL10RB LARS2 ATP2A2 APH1A FCHSD1 EEF2KMT USP10 TPM3 DOCK9 ADH5 PDK1 UBXN4 OSBPL5 TCEA1 HARS1 TMEM192 CENPE LY6G5C POC5 PRKAA2 SORBS2 CDC42BPA MORF4L2 PPP1R8 HLCS UBXN1 SYNJ2BP-COX16 RTCA NUTF2 CENPN TUBGCP4 OSBPL1A SKP2 USP42 FAM169A PRKD3 COMMD9 LARP1B IGF2BP3 KDM5D REEP5 KLHDC2 DUSP22 PLGRKT DPH2 ZDHHC5 NDUFA8 PTAR1 COL4A6 AKR1C2 DISC1 ALDH7A1 GINM1 STYXL1 KIF9 ARHGAP26 TBC1D31 IL6ST ARIH1 TP53I13 RHBDD3 SLC6A8 PPA2 B4GALT4 RELCH TXN EPS15 SENP7 MIB2 TRPV2 CASP10 ZNF75D ZNF485 SLC75A1 HR RPL8 ZUP1 METTL8 EDEM2 BUD23 ACER3 KIF15 MGST1 C1QBP AP1AR SPIRE1 TOR1AIP1 ILKAP ZRANB3 ZMAT5 PTGES3 SPPL2B SCPEP1 OTUD4 DUS4L ST3GAL3 CEP72 P4HA1 NFIB SLC2A13 MOCS2 ATRIP GLYR1 CXorf38 SEC31A ITGA6 EPHA5 BCAS3 USP1 B4GALT3 SETD7 PDE8A LARS1 RNF19A FOXRED1 MAP4 STAT6 CASP8 DBNL NAV3 IL15RA RNF135 IFT25 HNRNPC PTP4A1 WDR26 COQ7 RPAP1 GSDMD UTRN RER1 PHYKPL ABCB8 NEMF PSPH USP13 PPRC1 SH2B3 MLPH BTRC SLC25A17 NASP FLAD1 AMDHD2 METTL15 CTC1 PRKN ATG3 ICE2 EXO1 PRR5L SLC35B2 YIPF4 TPM1 SMPD4 DNAJC21 AZIN1 NOL3 DIPK1A FPGS TTC8 ARHGAP42 CFAP263 PAPOLA ZNG1E CSNK1D THADA KARS1 ACOX1 PDE3B DIAPH3 AURKA MRPL4 LTBP4 NDUFAF6 YBX1 CACNB3 MYRIP FXYD5 MGME1 CCNY TMEM259 PCID2 ALDH3A1 TPCN1 PMF1-BGLAP SPRYD3 SLC38A10 HAT1 PTPRM FLCN USP32 SNRPN IL37 NIPA1 TMEM33 FURIN ZNF383 FAM120B FANCL SORD SARNP GSTO2 CRCP SUGP1 LRRC20 PRRC2C FBXO10 KIF26A RAD51 FBRS NUP93 TACC3 ANKRD44 CAMSAP2 AKAP8L STEAP3 UXT MCRIP2 SLU7 POT1 ZYG11A BTBD10 CCDC125 RHOA VARS1 SERPINE2 ABI1 CTDP1 RAB6A TM2D1 GOLT1B MYSM1 PLD1 NSL1 ST7L NMRAL1 ETV7 UBL7 WDR59 CENPI TAF1A DDX3X PRPS2 IDH3G GCSH DGKQ CS GCDH TARDBP CDCA8 RAB1A UROS TBC1D5 GUK1 POLR2J3 EYA3 HAUS4 TECPR1 LAMB1 NAMPT LETMD1 NDUFS4 QTMAN PRKCSH MDN1 DICER1 HBS1L PHF21A ARV1 PARK7 NAP1L1 BLTP2 STK10 COPZ1 ZBTB35 ANXA4 CASK TRAPPC10 CHEK2 SERGEF CNOT2 PI4KB PFDN5 EEF1D ENO1 FAM227B ATXN2 TRAPPC3 BCAT1 USP37 DAP3 ACADM TRMT61B RNF144A GINS1 CHD1L ADARB1 CRELD2 HERPUD1 ZNF410 DELE1 P4HA2 KIF23 CKLF-CMTM1 VPS35L PYROXD1 PDCD2L TIMM50 ACOT11 HDAC11 NDUFA10 TPD52L2 ABI3BP VPS4B METTL5 ABHD14A-ACY1 ERI3 SLC25A13 CCNT1 TRA2A RESF1 PPFIA4 CTSZ LSM14A OIP5 GOSR2 TM9SF4 PTPN18 SMS SBNO1 SLC25A36 INTS1 YARS1 ZSWIM5 VAX2 DNAJC10 TSPAN14 NCOA7 RAD17 ETFA LYRM1 HMGN1 DAGLB LSM10 POLK CLIP1 C2CD5 CHRNA7 PDLIM3 PPP3R1 SECISBP2 GART NFKB1 BCL2L11 EFEMP1 CNOT9 NOTCH3 NTRK1 ARMC8 RBBP8 GPBP1 FTO NAA20 KIAA0319 PKN3 CTBP2 COMMD6 MEGF6 NARF UQCC2 SPP1 TSLIG1 MKRN1 SETX NME7 ARHGAP27 RETSAT SAP30BP WDR12 OCIAD2 KAT2A ANAPC16 CABIN1 DHRS4L2 BBS1 CLIC2 MBOAT2 PEDS1-UBE2V1 DDX49 SSH1 TTC7B LIN9 PPP1R12A MNAT1 DONSON SUZ12 RPF2 MGAT4B GSK3B RETREG2 PPIA NEK10 RSRC2 SLC4A2 CSNK2A1 FLOT2 CCDC57 FAM149A RIN2 MAP2K1 MLH3 DARS2 HPS5 MCAM SEC24D CCM2 DNAJC13 HPF1 SNU13 MAEA RMC1 SOD2 PTCD2 NOC4L MSN GLOD4 POLR3GL ECD TRPC4 MTERF4 KIF14 HM13 TSC1 RC3H2 PPIL3 BRAP GAPVD1 MEF2A RABL2B SRGAP2 ERMARD ACAD8 RAD50 WDR45 DPY19L4 WNK1 ZNF721 MPHOSPH9 ANXA11 POLE CROCC CPSF4 UIMC1 MAPK12 GALNT7 AMDHD1 HSPA4 ATP6AP1 ATP1B3 EMC7 BABAM2 TESC ABI2 DOP1A CDH19 GSTP1 ERGIC3 CNST TRRAP ATP7A G3BP1 FANCE FBXW8 NF2 TNFSF12-TNFSF13 SLC38A9 DYM ANKRD28 PLAUR SLC35B1 SMC4 SLC25A19 IPO7 PPM1D RAD9A EXOC6 TBC1D22A BSCL2 HAX1 UBR2 PDSS2 TMEM143 RANGAP1 RNPEP YAF2 ACTR3 LIAS NAGPA TNFSF13 RTRAF NAXE IFT38 ANP32E ZNF611 ALG9 ZNF778 CDC123 TUBD1 DCTN6 NACC2 HERC6 TIMP1 OLFML2A BTN3A2 ITPK1 WASHC4 CES2 DPP8 UTY PMM2 MRNIP NLRC5 SCN9A TINF2 TMEM14C AGK PIGQ RTF2 CCDC66 ODAD4 MTSS2 MALT1 ZNF821 UBE2Q1 SIRT6 FLVCR2 LARP7 FHOD1 COPA GABPA DPH5 HEATR5B CUL5 CDCA7 SHC1 NBPF12 FUNDC1 CENPH CNOT6 LINS1 TMEM161A FDFT1 TNPO1 LRRC63 TOM1L2 BSDC1 MALL ATXN1 PPARD ZNF561 CSAD SCAMP1 PRPS1 ATP6V0A1 PTPN2 ADGRD1 NEDD8-MDP1 STK25 DCTN2 MOK ARIH2 CD164 PRMT5 CKLF ADSL PLCB4 CRIM1 RPL10A USP28 PLS3 MTA3 PMVK NONO PDLIM5 TMLHE PPOX USP14 MPC2 NEIL3 KANSL2 RAD51D IL11RA PRKRIP1 ABCC3 SEMA4F ZNF687 CD46 BRPF3 FAM13A CDK19 SUGP2 SUN1 FRS2 EPB41L5 ARHGEF9 TUSC3 NSD2 CCDC90B ANKRD6 HSD11B1L TNRC6B ZCCHC8 ZFAND2B RRM2B KIF18B PTGES3L-AARSD1 ATP11A WDR27 CRLF2 DERL2 MTCH2 SCAMP3 ZNF559-ZNF177 CRTAP ENOSF1 ETV4 PLOD1 CCAR1 PCNX1 PRDM5 JPT2 MILR1 FBXL20 STK40 NKAIN2 PCCB XPNPEP1 PRMT7 TXNDC11 ALG6 APP TRIO COPS7B DLG1 LGMN PFDN2 OPA1 DYNC1LI2 EZH2 GALK2 FBXO22 HNRNPM PTPN20 NDUFS1 CERS4 TBC1D8 KLC1 COPE

Column: 41392_2022_905_MOESM15_ESM.xlsx-shA1_72hvsshA1_0h_RI-GeneID
Caption: 5’ ss exon (A5E), mutually exclusive exons (MXE), and retained intron (RI) (Supplementary Fig. S**2**)  Supplementary Table 2 RNAXXXseq
Genes (2041): CXXC1 KLHL21 STK31 RHPN1 NF2 PRKAG1 CHTF18 TMEM259 SUOX RPAIN MAP4K2 HAGHL SNX17 KRT8 EIF1 TSEN54 WHR1 PLOD3 CSNK1G2 RPS3 MYO18A SLC38A7 PRRT3 LRRC57 DHX9 SLC33A1 RPS7 APEH RAD54L2 ADAM17 PTPN18 ZFC3H1 EPN2 RSRC2 RMC1 MAPK7 TRNAU1AP GGA3 TMEM79 PTGES2 OXSM RNF40 EML3 KIFC2 TTC31 CKB TBC1D25 ABCA2 NAA10 SAMHD1 HSD11B1L FSTL3 PLEKHG4 TBL3 IBTK PTPRF BTBD3 MAPKBP1 DGKA NR4A2 MRPL28 RPS2 SH3BP2 MFF REX1BD CACNB3 EML2 POLR3C DNAJC2 OVGP1 BRPF1 SLC2A6 DNAJC11 ZFPL1 FAM50A HEMK2 ANKS3 RAB4B MTMR11 MGAT4B ITGA5 CD9 CFH ZBTB21 ZNG1A COL3A1 SH3TC2 MAD2L2 FAM135A ABTB1 TTC19 MCM3AP NECAP2 MATR3 APBA3 CYP4F3 PLD3 TIMELESS GPS1 PLEKHG5 ACTB THOP1 ACADVL RPL3 CIAO1 CLPP HSPE1 TFR2 PITRM1 ZNF419 POMZP3 DOCK6 GBP3 ALKBH2 TMEM80 TRMT1 EWSR1 LLGL1 THADA USP11 SBF1 BTBD19 VIM MRPL23 CTC1 SGSM2 ZNF76 TMEM52 ZDHHC4 TUBA1B TRMT13 SDC3 TJAP1 ECH1 PTPN21 QARS1 B9D1 KLHL35 EME1 SLC25A3 PIN1 GIT1 AMD1 CPNE1 DCAF7 HARS1 C8orf58 ARFGAP1 ARHGDIA RPS27L DNAJC4 ARHGAP4 RPS16 ISCU ETV4 TGOLN2 ZSCAN2 TTC5 CARD19 IDH3B PILRB RELB U2AF1L4 TUBGCP6 NONO TCEAL4 COL9A3 DKC1 CYB5R1 SULF2 ARTN ENO2 PARP9 VPS13D TAF6 PHF20L1 BTN3A2 PPP2R1B SF3A2 COX7C WDR62 BCKDHA ATP13A1 RPL13A P3H3 SYNE2 CRTC2 UNC45A ACBD4 NT5DC2 TSEN2 XPO1 LDAH NUP62 PCIF1 CENPX TRMT112 NAA25 TRMT2B GNG5 PRKCSH MED13L GPD2 BSDC1 PSMC3IP DDX3Y IDH3A PDCD6 FZR1 MX1 ANKHD1-EIF4EBP3 C1orf174 BRMS1 ARHGAP32 PCSK4 EIF5 SPRYD3 ITGB4 TNS2 TRPV1 NKTR PNKP ARL6IP4 ANXA4 PIGA P2RX6 SETMAR CCDC125 CDK11A PGAP3 SREK1 CRACR2B TYMP SCARB2 CIRBP SULT1A2 RABL6 SRSF1 TBCA ARID1A PDZD7 ICOSLG PPP2R3B ZWINT GNL3 NGLY1 TRAPPC6B PISD IFT80 BCL3 DVL2 INTS8 EIF3D EPC1 TAF9B CYB5A NFKBIA DLG4 ATP6V0B LAMB2 COG2 TSNAXIP1 SH2D3A TASOR2 GBA1 USF2 FBXL6 CYP4V2 PRP4K MRPL4 DUSP28 TCIRG1 MAP2K2 TNFRSF14 IQCC HSPA9 QTRT1 TRIP10 UHMK1 FAHD2B ARHGEF18 MTHFR KCNK7 RELL2 BEST1 ADGRD1 PROSER3 ARRDC2 RGS11 PLEKHA1 CRELD1 DEDD XPOT SRP14 BTNL9 OAZ1 ARL2 EXOSC2 GABARAPL1 SEC14L2 NCOR2 UCKL1 YDJC CETN2 MYO9B PSMD13 RPL17 ZNF232 RCHY1 RNF220 NIP7 STK11 PRMT5 NPHP1 ASL DNAH1 SMARCD3 CEP131 KCNAB3 SLC33A2 HID1 PPME1 AZIN2 BMI1 PHPT1 CNBP HOOK2 MAGED1 PLPP5 POLE3 TAF1D PLXNB1 WDR24 SLC17A9 COQ8A UQCRC1 MKNK2 LIMD2 MAP3K12 MCM7 TMEM175 CWC15 DRC4 CIAO3 GGT1 RPP30 PDPR DDX47 EFEMP1 VPS51 DENND6B TRAPPC2L CTU2 RGS2 DNMT1 TCAIM FN1 GON4L CLUH MBD6 SNAP23 YJU2B PLCB2 CORO1A NAGA UBE2D3 TBCE C1orf35 MED8 SERAC1 HPS4 CSTPP1 RNF167 TM7SF2 MIIP MICU2 FTSJ1 CDC40 IFT140 TNXB ATAT1 SIRT2 YIF1A IRF9 DUS3L SRRM2 ADM UBA52 AKT1 GCA RPL10 TCF3 PCYT2 LPCAT4 IFI16 MCM10 HDAC8 ELAC2 MDK PPP2R2D ANKRD54 PLEKHN1 MUS81 PKN1 SLC75A1 INTS11 NXF1 EIF2B4 FANCI HGS CASP2 DGAT1 MCRIP2 PAXX NKIRAS2 UNC119 MAN2A2 PSMD12 RAB24 HELZ2 ANKRD13B TTC8 STX16 PHAF1 FHIP2B DVL3 TAPBPL UBXN6 C1QTNF6 ADAM32 RIOK3 RBM8A FSCN2 PNISR GTF3C2 PSMB9 KIZ RNF214 GORASP1 GRSF1 IFT172 TANC1 DDX23 RNASEH2C CXCL3 ABHD16A WBP1 PCK2 RELT ZDHHC5 TARDBP USP34 SLC9A5 RIPOR1 COMTD1 NCKIPSD AP3D1 KDM3A TUBA4A STARD3 PPP1R16A TAMM41 CTPS1 STK40 NTRK1 ZNF446 GOLGA8B TSPAN17 CDK10 CANT1 TRIM33 AKR1B1 PTBP1 NDRG4 SLC25A45 PLEKHG3 ZNF311 FBXO9 RPL38 EPS8L2 TRPT1 NSUN5 CBS VDAC2 SPIN3 DCAF15 MAN2B1 CIZ1 DDX39B BRF1 RGL2 RPL9 CDC16 NOP56 DNHD1 ARAP1 DGCR8 RPS15A VARS2 ERCC2 NRBP2 PHF1 CLPTM1L ELOVL1 PLCD4 MFN1 YWHAB IRF5 GTPBP2 UBA5 HNRNPL NARS1 METTL17 SETDB1 METTL4 PIGO PHF12 FASTK STX18 RGL3 STOML2 ZCCHC8 KAZN DCAF11 GGH RRAS VARS1 SIPA1 GAPDH PBXIP1 DDX51 TUBA1A RNF126 STMN1 CDK2 NUP88 ZMIZ2 CEACAM19 NFKBID MOCS2 HTT F11R ELP5 NME3 ILF3 BAX ZNF226 NUDT17 HTRA2 OS9 TMEM33 DBN1 MSL3 RCCD1 GGNBP2 EEF1A1 RNF213 KDM5B COMMD3 DPP9 NMRK1 CCDC14 AACS ARFGEF1 RACK1 FAM3A RBM33 AKNA ZFYVE26 POGLUT2 CSK CDC23 PEX1 DOCK9 ADGRE5 DDX5 MAGOHB HDAC7 TRPM7 NELFCD CCNB2 RREB1 NFATC4 METTL23 ZFAND1 TIMCC NDUFAF7 VPS26C ASPSCR1 RPL31 CD55 WDR12 BAP1 SF1 B2M DERL2 RSRP1 URM1 HDAC3 CERT1 TAFAZZIN RMP64 TTC14 KRT18 IFI44 TAF1C NDUFV1 SLC44A2 SSBP4 EMD DPAGT1 HNRNPLL RBM39 AP1G1 JUP CTSF RBM6 SUPT6H DNAJA3 DDX39A SSB TUBGCP4 MVD ZNF653 ARSA INPPL1 ZBTB35 COMMD4 FADS3 ADAR G6PC3 ATG4B TPP1 SETD4 SLC4A11 SLC35B1 HYOU1 SEPTIN5 CAMKK1 PMM1 ANKRD13D RPS18 SMOX MKRN1 SYMPK CCDC24 FMNL1 HNRNPH1 MDGA1 ITGB1BP1 DDX41 NCK1 TSLIG3C TSPYL2 E2F4 SMARCE1 CDCA7 CAPN2 HECTD3 ECI2 RPS6KB2 HDGF HERPUD2 PRR14 CNPPD1 JMJD8 COQ8B WDR81 NPIPA1 ARL16 PIGQ WDR11 CSNK2A1 NACA UROD FTH1 PLCD1 ZNF692 PELP1 XBP1 EHMT1 SAFB FBXW7 ABCG1 RRP12 OPLAH BCS1L SCARB1 CTNNB1 VPS52 KRI1 CNKSR2 HSPG2 NOP16 SCNN1D MOK NDUFS7 B4GALNT1 ALG10 PLEKHJ1 ACY1 DBNL LUC7L SPHK1 SRA1 ZNF7 LAT TMEM184A PNPLA2 MRPL55 TCF7 NARF COPA ZNF598 NUDT8 RAD51D CARMIL3 TIMM17B EXOC7 S100A13 ARMC10 RBMX TMEM141 RBM25 WRAP73 LIG3 MCRS1 C21orf58 IZUMO4 PSMC4 TCF25 RELA DCTN2 NDUFS2 PIP4P1 CALM3 MAT2B BICD2 RPS20 SPACA6 KMT5C MECR POLG TBC1D20 SLC47A1 SLC37A4 ZNF383 STK16 CDC37 DYNC2H1 NMRAL1 HADH TMEM208 NGDN MAF1 MICAL1 PODXL DENND5A STRN4 DFFB MARF1 ALDH3A1 EEF1D C1QTNF12 NOTCH4 ASXL1 DNAJB2 CDK4 PLXNB3 EFTUD2 ABCD4 NME4 PLAGL1 DYNC1I2 MZF1 CHKB MAGIX BRAF KPNA5 PABPC1 TRIP6 LMNTD2 CACNA2D3 PFKL GTF2F1 P3H1 COP1 RPP21 RNASEK PIP5KL1 FAF2 CDIPT SLC22A5 SZT2 RANBP1 DMAC2 KCNN4 REPS1 GTPBP3 RBM3 ESYT1 SLC5A6 CCDC82 POMT1 LRP1 LDLRAP1 C1R SP140L TPM1 ZG16B NIT2 KLHDC4 FCHSD1 B4GALNT4 FXR1 DHX37 CC2D1B IRAK1 NUP54 RHBDF1 DLG1 VPS11 WDR46 ATRIP METTL3 ETHE1 ZC3H11A PPM1F HFE HSPH1 CRIP2 WRAP53 NR1H2 MTCH1 NOL8 NEIL1 WDTC1 XPNPEP1 TCEA2 LRRC51 WDR55 PMPCA EEF2KMT ZDHHC13 NID2 ACAD8 RNPEPL1 HLA-A COL7A1 MTA1 E4F1 YIF1B TRABD OSBPL7 SLC41A3 DDIT3 DCTN1 CCHCR1 ARHGEF1 TMUB2 WDR70 RNF123 RPL14 MRPL20 ILF2 MBD1 CERS4 KIF1A TROAP BRD9 ADCY6 DERL3 CPT1B IGF2R LMF2 TMX2 TMEM59L MAPK10 EIF3B ECSIT UBE3A MICALL2 JMJD7-PLA2G4B C1orf159 NELFE MCOLN1 CFAP119 PPIL2 MAGED2 SLC25A37 ZNF10 NDUFB10 MANBA GET4 DVL1 ATG9A DGCR2 COQ10A PLEKHH2 WAC AAMP ARFRP1 FLAD1 PLSCR3 CPLANE1 SELENOS CUEDC1 MTMR1 DECR2 ANKRD52 MOV10 CCDC150 RPL13 NUDT22 GSTK1 GDI2 NOSIP NAPEPLD CCDC159 HADHA RPS17 UNC93B1 RAB34 NUBP2 CDIN1 ASCC2 CENATAC ADAMTS10 SETD6 IFT43 SSX2IP COPS6 ADD1 BLVRB ID1 DHX57 SLC29A1 PITPNM1 SLC7A6 HRAS NEDD1 CYBA PHIP PEAR1 PDIA2 MYL6B NOP2 PCYT1A C1D ZFAND2B SYNE1 TMEM138 SETD5 IDI1 PIGS RTF2 SUN1 FAM133B SLC25A39 UBE2Q1 ZSWIM8 UBXN4 ZMYM5 PNP PTCD3 SIRT7 ALAD DEF8 SPAG5 EFCAB7 RPL12 UFD1 MXD3 KDM5C NUCLEOLIN CCDC78 REV1 NUCB1 UBXN1 NPC1 EIF3G NAA40 TMEM234 FAHD2A COPG1 STARD3NL PRIM1 ATP13A2 ADAMTS1 PPM1M PCDHA13 HK1 RHBDF2 RGS12 BRAT1 TXNRD2 FBXO8 MCAM REC8 EDC4 CARS2 PABIR3 EIF2A SLC9A6 OCEL1 TOX4 CFAP410 MAEA ARPC3 CHMP2A PAX6 TEDC2 USP39 ZMYM2 LPCAT3 SLC52A2 NT5C3B RUVBL2 PHB2 ZBTB17 NECAB3 TP53 RAB3IP PRMT2 RPAP1 HSD17B4 SHKBP1 NAGK TEPSIN WDR90 PSME2 ATP5F1D MMAB STXBP2 SGSM3 UQCRQ ZNF655 PRPF40B AKT2 GTF3C1 HAUS5 RGP1 PSME1 HNRNPU CC2D1A NPAS2 TMEM147 DARS2 SSRP1 BBS2 BRD2 JTB SRRM1 SYNE3 VPS16 FUS SAT2 GMPR2 DSN1 HACL2 RNF215 DYNLL1 SEMA4B NSMF CEP170 WWP2 FGFR1 EPS8L1 CLCN7 ASIC3 AP5Z1 RNF181 TRA2A PTPRN CCT8 PPP2R2A APEX1 SMC4 IDH3G DDX3X HLA-F PPIE TNRC6A ELMO2 FNBP1L OSBPL2 PAQR6 PHGDH ATXN7L2 NBPF14 EXOSC8 C8orf33 SSR2 PDGFC WDR45 KIF22 STX4 OXA1L H2AZ1 RHOT2 THOC6 SKIC2 TMEM41B PPP1CA CYP27B1 CASKIN2 CDCA3 UAP1L1 UBL5 MYBBP1A ECM1 SHFL MRNIP TKFC ANKRD11 BECN1 POR CAPRIN2 ITGA7 NDEL1 ZC3H14 TRAPPC4 ALPK1 AMDHD2 GCH1 HMGN2 KRT80 TINF2 HDAC10 PREB MTUS1 MLST8 RPS15 TMEM150A KANSL2 BTF3 CNTROB PDZD11 GPAT4 ARGLU1 DPP3 CEP164 IFT88 PHF19 USP14 TRIM45 TGFBI FLT4 EIF4G2 RPL30 SLC25A18 NICN1 HDLBP EPB41L3 ITPRID2 PSMD8 NSMAF RPS27 SAMD8 PIDD1 SEC14L1 SLC35H1 CPNE2 RAPGEF3 SLC10A3 GALT CLK1 ACTG1 DDX17 ATP5MC1 CDC42SE1 ZNF333 TJP2 F12 ALS2CL CLU ARL8A CARS1 MED15 RASAL1 TAB3 MED17 GOLGA2 EIF5A DDX27 BLTP2 HEXA DHRS4L2 SEMA3B GCDH SCRIB GAK EFNA1 PLD2 METTL2B TAF15 FBF1 PTMA UBQLN1 DPH1 NR2C2 RWDD2B RPL23 NOC3L ATAD3B AAAS ANK3 ZKSCAN1 CLN3 LAMA1 TIAL1 NIT1 INTS3 USP42 UBE2V1 VPS37A GOSR2 METTL25B NEK9 PFAS RPLP0 MSL1 BCAM EOGT LOC102724159 ABCB8 SMARCC2 PCNX2 RPS4X ZSWIM7 RPL18 SGK1 USE1 HNRNPC ORMDL1 PIH1D1 CLCN2 IMP4 FBL ARF5 ARMC5 NUDT5 MPV17 MAP3K7 EME2 ST7L GTF2H4 HSF1 ZGPAT SLC27A1 GNB2 UBR1 PYCR1 ATG16L2 CEP95 SASS6 TMEM116 KRIT1 JAG1 POMT2 SHMT2 DRAP1 SLC2A4RG SCYL1 NBPF9 EZH2 SIRT6 PA2G4 PTCH1 FAM219B CDCA5 SUN2 L3MBTL1 RPS11 SHISA5 OST4 MRPL52 VPS13B HMBS CCDC28B AMZ2 SYVN1 PTPRM RAN RPSA GNPTG PGAP2 CHTOP HLA-DMA FDX2 STING1 TGFB1I1 SARM1 PAF1 ALDH3B1 ZNF181 STAT2 IFT122 GLYR1 CREBZF DENND4C NUP35 GBA2 CCNK CDCA2 SPSB3 HSP90B1 CLK3 SHPRH TTC23 MUTYH ACP6 ARHGAP21 TLCD3A PGAP1 RLIG1 XRCC1 NOL3 SUGP2 MYL6 PNPT1 RPS6KL1 CAD GSTP1 PSMB10 MAMDC4 TMEM120A FIBP MAP3K14 CCS TBC1D10A EXOSC9 GNB3 NR1H3 HNRNPA1 SPTAN1 RPS28 MAU2 PPP5C HMGA1 ACTR3 SEC31B EHMT2 PIAS3 SEPTIN7 PSRC1 CCNDBP1 DDX11 VCP SLC25A1 KIAA1217 TMEM107 SELENOM BTN3A1 HLA-DOB PRX PFDN5 TSC1 RPS9 RAB15 CFAP298 EBF4 FLNB ALKBH6 BTN3A3 CASP4 MRPS18A NAT9 OSGEP KDM2B TPM2 HNRNPM HEMK1 LIN37 ACP2 ZBED11 CEP350 MSLN BMAL1 TECR MAPK8IP3 SLX4 MIB2 ABHD17A USP16 THAP7 KMT2D BDNF PRRC2A SSR4 POLR2G YBX3 PSMC1 SMTN RPL4 AKAP8L TUBB6 STX10 OGFOD2 GALE DDX46 DGKZ NCAPG2 MRPL2 LONP1 DENND4B NPEPPS RUSC1 GPATCH2L TRIM22 GNAS PI4KA GRN NCAPH2 CD274 HLA-C NOMO1 RBM5 DCXR GMPPA IL17RB CHD9 PARP1 USP15 STUB1 ARID5A GRK2 IKBKB MAPK12 WDR83 KTN1 PICK1 NAPRT RUFY1 PSMA1 CTCF GSAP KAT8 PLA2R1 PPP4C NDUFA10 ABCC5 CSRP1 HAX1 MTX1 KATNB1 NFE2L1 TPT1 ARHGEF40 UBXN11 NADSYN1 RPL10A SIGMAR1 PNPO DXO TCOF1 CDK16 RFC5 VPS28 DNAJB12 L3MBTL2 RAVER1 NPRL2 NEURL4 ZYX RNH1 LZTR1 VWA7 EGFL8 GET1 SNRPA1 DDX24 FTSJ3 CHID1 GPAA1 CBARP C6orf136 RAD23A TNS3 SORBS3 LYPLA2 GATD1 LSS TNFAIP2 ASTN2 MPDZ OCIAD2 PKD2 PACS2 FKRP PCSK7 POLD1 ISYNA1 SFI1 TSC2 VAMP1 SAMD9L BACC1 ATG16L1 SNRPE FBXW10 IFT27 ACD P4HTM AGER MROH6 KAT6B RALGAPA1 USP5 PSMB4 MMS19 NPR2 BCKDK MARS1 ARHGAP33 EGLN2 MLF2 STARD9 ARHGEF16 FXYD5 RAD52 ARHGAP35 ADARB1 POLR1C MLXIPL ITGA3 MARCHF6 APBB3 RASSF4 PPOX FARSA SLC26A6 KRT15 MPDU1 COPS5 ABCA7 FLII AMT KLHDC2 SART1 CNST IRF7 MLKL INO80E CAPN10 BCL2L11 TSPAN31 TPR PLSCR1 KDM3B ADA SPATA20 SH3TC1 MRPS22 GAS2L1 GPS2 MDP1 MLX ATXN2L ACAD11 MACF1 RAB26 MINK1 PTPN6 PRC1 TFPI ULK3 NR2C1 UBE2T PML BBS1 MSTO1 TCF4 FCSK POFUT2 MED23 RC3H2 CD46 SRSF7 PQBP1 ARHGAP23 FAH ABCC10 UCHL1 SREBF1 GUK1 LTBR GMIP CCAR2 AP1G2 GMPPB DHRS13 RPL37A HCFC1R1 CARM1 COASY ABCF3 RPRD1A ZNF711 WDR74 RPS10 CLTCL1 NABP2 ZNF34 RPL28 MED25 FSAF1 TSLIG2 NLRC5 DHRS1 PCBP4 ARRDC1 TTLL3 TM4SF1 MOGS GTPBP4 HDAC6 PSMB8 ABCC3 TOP3B GLG1 ABHD14B HNRNPH3 ENOSF1 RPS26 PLXNB2 BHLHE40 CARD9 CENPV PPIA MIF4GD MED12 PSMA4 IL17RC ZNF3 NEK8 FKTN EIF6 CALCOCO1 QKI B4GALT3 ARHGEF4 RBCK1 PRPF31 TRMU SCART1 H3-3B PSMD4 U2AF1 RPGR FLNA LOC102724594 PSMC5 RPL7A UNC50 TNFRSF25 INVS ATG4D CIMAP3 ESYT3 RPL19 MAT2A CCDC90B ASAH1 C14orf93 LIME1 TFAP4 CHCHD5 KRTCAP2 CCNL2 ARF1 QRICH1 POMGNT1 PPP1R12C GALK1 PDXDC1 RBBP7 NF1 WDR73 PINK1 GLYCTK CYB5D1 TMC6 DET1 GSS RNASEH2A DCUN1D4 ANKLE1 AKR1C1 LMLN NCKAP5L NDUFS3 DDB2 COG4 CUL9 NR2C2AP IRF3 CELSR2 MAN2C1 ZZZ3 CD36 ECHDC2 SBNO2 SPG7 DDX56 GSDMD TBK1 MTA2 TSPAN4 TFAP2A IFRD2 CARD8 LEMD2 LRRC41 PDCD2L TRIM28 IL11RA AMBRA1 HCN3 CELSR3 MRRF DPH7 LTA4H RPL11 SLC2A3 GGA2 EXOC3 ATRX IPO4 TNK1 GSTZ1 LRRC46 SLC3A2 CDK5RAP3 CDC45 USP20 SUPT7L LLGL2 PPT1 YIPF3 DHX8 CCDC88A TMEM94 AXIN1 MTF2 PDHB RALGDS ZNF160 TIMM21 DYNC1H1 TMEM161A ATP7B CREB3L4 SRSF4 CCDC57 TMEM98 GPC1 AHCY TNFRSF10B DDX55 LAMP1 ALDH16A1 PSMD2 AKR1C2 GRINA FBRSL1 ST3GAL1 PRICKLE3 CD151 SPAG4 MLXIP BUD23 GPATCH4 ILKAP TRAF4 GIGYF1 ESPL1 CYTH2 MORF4L1 ENDOV SSH3 GTF2H2 TMED9 PRAME COQ6 RSKR MRPS7 ABCB6 EPB41L2 TTC12 CTSA ERCC3 MYD88 WDR6 LMNA CHCHD7 ELOB CHD4 CDK20 IMPDH2 SEC24C TACO1 THOC1 MEN1 SOCS2 LCOR SNX27 ANXA5 GTF2H2C MOB2 TAP1 FKBP2 BIRC5 ABHD14A-ACY1 AUP1 POGZ SCAMP2 NUP85 MFSD8 LGALS1 ANKZF1 MSRB1 RRM2 HIRIP3 FYCO1 ZNF248 RFNG ATF4 PDE4A CPSF1 PTGR2 NOL11 DAP3 DHX38 CPSF7 KANK1 TDRP PGGHG PTK7 NSD1 TATDN1 ELMOD3 EMG1 ACAA1 ENTREP1 EFHC1 EIF4A2 NBEAL2 ZSCAN31 TMEM91 MAP3K6 OTUD5 EIF4A1 PIGT NPHP3 ADGRB2 FDXR EIF3M TMEM222 FAM241B PLK2 COCH RANBP3 NECAP1 RNF44 TMEM191B CCDC9B LRCH4 DZIP3 TONSL ZFYVE19 ABL2 HARS2 LARP1B GFUS ZNF276 ORC2 NOP53 SFT2D1 ANKRD28 CLK4 STRADA NAGPA TMEM218 EEIG1 BAZ2A KLF6 SRSF5 ILK SELENBP1 IFT22 ARAP3 PWWP3A TRIM16 MPPE1 KDM5D DYNC1LI1 RANGRF CENPT TRIM14 ZNF789 HEXD COMMD7 CFAP20 SNX15 HMG20B POLM BCO2 ITSN2 FGD3 STIL OGT P2RX4 KIAA1671 CERS2 ZSCAN25 POLR3GL KLF4 PTTG1 ACAD9 PHKG2 TPRN ZNF317 ITSN1 PPP1R35 STAT6 ZFP69B NT5C PNPLA6 ZNF593 MST1 LRRC49 ADCK5 CSNK1D TPM3 RPS21 SNRNP25 VMA12 ALDH3A2 CEP192 HIP1R TPCN1 PLK3 DPF1 SLC12A4 CTDNEP1 FLOT1 ATP1A3 DRG2 PTPRS MOSPD3 ANAPC5 DDX19A OTUB1 CCDC136 PPFIA3 CUTA ARHGAP27 RETREG2 PKD1 AQP3 PER1 NSMCE1 NISCH RABGGTB POP5 MITD1 CNOT3 RBM45 SLC25A11 SLC20A1 ACTR1B PCBP2 RNF207 COX4I1 DUS1L DCAF13 TRIM41 CROCC RAD9A OSGEPL1 UCK1 ING4 DALRD3 HAUS7 MROH1 C9orf72 B4GALNT3 SLC4A2 ABHD11 HMGN1 RABGGTA NCAPD2 ROBO3 FBXW5 XAB2 SMARCB1 DPP7 HDAC1 NUMA1 RNASEH2B SPATA7 BDH2 SMPD4 WDR19 SLC39A9 LEMD3 ATPAF2 OGG1 CD164 AQR ATP6AP2 CHD8 RPS27A DHPS C2CD2L NUP160 NPHP4 RHOC EIF4G1 RMND5B EIF2B5 CAPG AFTPH MAP7D1 RPLP1 PFKM PRPF39 PAN2 MCM9 CWC25 MMS22L SMYD2 KLC2 DPM2 RIOK1 HSF4 POLR2I UGP2 MTG1 LDHD
